Paper: PMC7545368
Gene lists read by software from the paper's tables and supplementary files (Rummagene). Names were converted to human gene symbols, whatever the organism studied; row order is not kept.

Column: Table_1.DOCX-0-Gene
Caption: regulatory SNPs for the following genotyping. The information of candidate SNPs were shown in **Supplementary Table 1**  Click here for additional data file
Genes (11): ABTB2 CAPN2 ENTR1 H2BC15 LSR MCM4 MDM2 PHLDA3 PIP4K2C PPWD1 TACSTD2
